Source: Rummagene, which extracts columns of genes from supplementary tables. Genes are given as human symbols even where the study used another organism, and not in the table's order.

Genes (8): EPB41L3 PGM5 KIDINS220 PAN3 VAV3 CCT7 SCRIB HSPA12B
Column: 42995_2024_Article_216.nxml-Table_3-Name

Genes (7): PGM5 EPB41L3 SCRIB PAN3 CCT7 KIDINS220 VAV3
Column: 42995_2024_216_MOESM2_ESM.docx-7-geneID

Paper: PMC10901767
